Paper: PMC11750949
Source: Rummagene, which extracts columns of genes from supplementary tables. Genes are given as human symbols even where the study used another organism, and not in the table's order.

Column: dddt-19-281.nxml-Table_3-Top_10_in_Network_PPI_Ranked_by_Betweenness_Centrality
Genes (10): EGFR ERBB2 ESR1 FYN HSP90AA1 JAK2 PPARG PTGS2 SRC STAT3

Column: dddt-19-281.nxml-Table_3-Unnamed_4
Genes (10): EGFR HSP90AA1 MMP9 PPARA PPARG PTGS2 SCARB1 SRC STAT3 TRPV1

Column: dddt-19-281.nxml-Table_3-Unnamed_7
Genes (10): EGFR ERBB2 ESR1 FYN HSP90AA1 MMP9 PPARG PTGS2 SRC STAT3
